Paper: PMC11996851
Source: Rummagene, which extracts columns of genes from supplementary tables. Genes are given as human symbols even where the study used another organism, and not in the table's order.

Column: fphar-16-1571376.nxml-TABLE_2-Group_1
Genes (8): CDKN2D, EXOSC1, EXOSC10, EXOSC2, EXOSC6, EXOSC8, EXOSC9, MRPL28

Column: fphar-16-1571376.nxml-TABLE_3-Group_2
Genes (5): EXOSC10, EXOSC2, EXOSC6, EXOSC8, EXOSC9
